Paper: PMC10899608
Source: Rummagene, which extracts columns of genes from supplementary tables. Genes are given as human symbols even where the study used another organism, and not in the table's order.

Column: 41598_2024_55335_MOESM2_ESM.docx-1-Gene
Genes (38): ACTB, B2M, BNIP3, BNIP3L, COX4I1, CYC1, DNM1L, ESRRA, FIS1, FOXJ1, FUNDC1, GABARAPL1, HADHA, HK2, KRT14, KRT5, MAP1LC3A, MAP1LC3B, MFN1, MFN2, MT-CYB, MUC5AC, NDUFB3, NRF1, OPA1, PDK4, PINK1, PPARA, PPARD, PPARGC1B, PPIA, PPRC1, PRKN, RPL13A, SCGB1A1, SQSTM1, TFAM, TP63

Column: 41598_2024_55335_MOESM2_ESM.docx-2-Target
Genes (14): BNIP3, BNIP3L, DNM1L, ESRRA, FUNDC1, GABARAPL1, HK2, MAP1LC3B, NRF1, PINK1, PRKN, SQSTM1, TFAM, TOMM20

Column: 41598_2024_55335_MOESM2_ESM.docx-3-mRNA_expression
Genes (22): BNIP3, BNIP3L, DNM1L, ESRRA, FIS1, FUNDC1, GABARAPL1, HADH, HK2, MAP1LC3A, MAP1LC3B, MFN1, MFN2, OPA1, PINK1, PPARA, PPARGC1A, PPARGC1B, PPRC1, PRKN, SQSTM1, TFAM
